Paper: PMC12607731
Source: Rummagene, which extracts columns of genes from supplementary tables. Genes are given as human symbols even where the study used another organism, and not in the table's order.

Column: ijms-26-10594.nxml-Table_3-Genetic_Biomarkers
Genes (7): CD40, CTLA4, HLA-DRB1, PADI4, PTPN22, STAT4, TNFAIP3
